Paper: PMC7893444
Gene lists read by software from the paper's tables and supplementary files (Rummagene). Names were converted to human gene symbols, whatever the organism studied; row order is not kept.

Column: mmc2.xlsx-Raw_Data-Gene_Symbol
Genes (8): CYP2B6, UGT2B7, CYP2C9, CYP3A4, CYP3A5, CYP1A2, CYP2C19, CYP2D6
